Paper: PMC11161988 (part 4 of 4)
Source: Rummagene, which extracts columns of genes from supplementary tables. Genes are given as human symbols even where the study used another organism, and not in the table's order.

Column: 12906_2024_4523_MOESM3_ESM.pdf-116-ESX1
Genes (78): B3GAT3, C1orf116, C8orf33, CES3, CHLSN, CHRAC1, CNNM1, CRIP2, DALRD3, DBF4B, DCUN1D4, DTNA, DXO, EID3, ENSA, EPC2, EXOC6, FBXO7, GORASP2, GPAA1, HMOX2, HOMER3, HOXD1, IFNLR1, KAZN, KLF13, KRT77, LDLRAD4, LRFN2, MAP3K21, MCHR2, METTL16, MRPL12, MRPS17, MYH4, NLRP12, NMUR1, NPM3, NPRL3, NUP155, PAXBP1, PCK2, PDE10A, PGRMC2, PLP2, POLR3C, PPP1R14B, PSME1, QTGAL, RETNLB, RFX4, RILP, RPL26L1, RPUSD1, RPUSD3, SACM1L, SGMS2, SGPP1, SLC22A11, SLC35E2B, SLC46A3, SNAP25, SNRNP40, STEEP1, STRN4, TFIP11, TGM7, THEM4, THEMIS, TMA16, TNFSF18, TRIM4, TXNDC9, UBE2E2, USP9Y, WDR7, ZFPL1, ZNF202

Column: 12906_2024_4523_MOESM3_ESM.pdf-117-APPL2
Genes (82): ADCK1, AKAP17A, ANKZF1, ARHGAP18, ARHGEF40, ART3, ATP8A2, BBX, BHLHA9, BIN3, BLTP3B, C1R, CCDC167, CEP72, CGREF1, CLIC5, CYP4A11, DDX19A, DEFA6, DYNC1LI1, EPN3, FAM50A, GLRB, GPN3, GTF3C1, H2BC13, HAUS4, HDGFL2, HSPBP1, IFNL3, KRT80, LSM14B, MMP28, MRPS18C, NOL9, NOM1, NPM2, NPNT, NUTM2G, PAM16, PAPPA2, PDIA5, PHF23, PLAAT2, PLEKHG3, POLR3K, POMK, POU3F1, PROCA1, PRR4, QARS1, RBM12B, RCBTB2, RNF17, RRAGB, SCFD1, SFSWAP, SIGLEC9, SLC35D4, SLC46A2, SLFN5, SNUPN, SNX10, SOX13, STAMBPL1, SUGCT, TAF1L, TASOR, TDRD10, TMEM245, TMEM92, TOMM70, TSPAN10, UBE2R2, WDR6, WIZ, YIPF5, ZNF234, ZNF322, ZNF746, ZNF841, ZSWIM5

Column: 12906_2024_4523_MOESM3_ESM.pdf-118-AFMID
Genes (84): ANKRD13A, APCDD1, ATG2B, AVL9, BTNL9, CABIN1, CABLES2, CASD1, CASP8AP2, CBX6, CCDC30, CDC42BPG, CDK16, CENPM, CLC, CRB2, CYP4F3, DAGLB, DLD, DOP1B, ELF4, EOGT, EXOC8, FAAP20, FFAR2, GK, GNPDA1, HCFC2, HFE, HSDL1, IFI27L2, INTS15, KATNIP, KCNA2, KIF18B, KLHL38, LLPH, LRRD1, MED26, MMP27, MPHOSPH10, MPP2, MPP7, MRPL40, NDUFA6, NREP, NUDT19, PLEKHH3, PRSS16, PUDP, RFESD, RFXANK, RNF145, RNF181, ROBO3, RPP25L, SGCA, SGMS1, SLC14A1, SLITRK4, SMYD4, SNRPC, SNX14, SSH2, STK17B, SUCLG1, SYT14, TAF1C, TCEA2, TMCC1, TMEM120A, TMEM131, TMEM258, TOMM22, TPSG1, TSKU, UBXN2A, USP51, VRK3, WHAMM, XYLB, ZGRF1, ZNF423, ZNF566

Column: 12906_2024_4523_MOESM3_ESM.pdf-120-HSALNG0129683
Genes (65): ADI1, ATP6V1G1, ATXN1L, CDKL3, CERCAM, CFAP20, CHRNB3, DCANP1, DDX31, DNASE2, DPP8, ELP5, GBP2, GCFC2, HIVEP1, HMGXB4, IRGQ, ITLN2, LHX9, MAP3K19, MBNL2, MBTD1, MEX3C, MGRN1, NFYB, NIPSNAP2, NPY4R, NUP37, NUTM2D, OSBPL10, PHPT1, POLA2, PPP1R15B, PSG1, PTPN21, RAB3D, RANBP10, REEP4, RHOBTB1, RPP21, SAMM50, SASS6, SCAMP1, SCUBE1, SENP5, SEPTIN3, SESN1, SIKE1, SLC24A3, SLC25A44, SNTG2, SNX24, SPDYE12, SPIRE1, TBL1Y, TBPL1, TOR2A, TPRN, TTYH1, UQCC3, WDR44, WDR59, ZBTB11, ZKSCAN4, ZNF800

Column: 12906_2024_4523_MOESM3_ESM.pdf-121-TANGO2
Genes (81): ADAMTS7, AJAP1, ANKRD49, ATP13A3, B3GNT2, CASQ1, CDKL1, CHMP4C, CMC1, COX19, CYP2A7, CYP39A1, DCAF5, DNAJC16, DR1, ETFBKMT, FBXL12, FBXL6, FBXO43, FBXW8, FSD2, GPR3, GSTK1, GTPBP6, H3C15, HADH, HHLA2, ICE1, IL36RN, IRAK2, JADE2, JAM2, KANSL3, KIF13A, KIF3C, KSR2, LGI4, LIMS2, LRRK1, MATN3, MGAT1, MICU2, MRPL2, MRPL39, NRN1, OPLAH, PDXP, PLAAT5, PLXNA4, POC1B, PPIL1, PRDM15, PRPF18, PSORS1C2, PYGO1, RCAN3, RHOT2, RNF212, SAT2, SLC16A9, SLC35B2, SLC52A2, SLC7A10, SMAGP, SULT4A1, TC2N, TESK2, TGM5, TINAGL1, TMEM88, TMTC1, TRHR, TRIM15, TTLL4, TUFT1, UBN2, ULK2, YKT6, ZMYM3, ZNF142, ZNF207

Column: 12906_2024_4523_MOESM3_ESM.pdf-122-SMARCE1P4
Genes (75): ADSS2, ARHGEF15, ARMC6, ATP5F1D, ATP5PB, BAZ2A, CCDC127, CCDC180, CCDC59, CGN, CHMP4B, CLEC10A, CNNM3, CNTD1, CPN2, CTTNBP2NL, CUZD1, DMXL1, DUSP23, ECH1, FBXL16, FCAR, FIGNL1, FNTA, GAPVD1, GGT5, GMCL1, GNPNAT1, GPRASP1, GZF1, HDHD5, HSD3B7, IFIT2, IFT52, IL18BP, IMMP1L, IRGC, JTB, KCNRG, KCTD6, KLHL18, LOC102724594, MAIP1, MRPL37, MYBPC1, NEK4, NMUR2, NOL6, NSFL1C, PGM2, PITPNB, PKDCC, PLGLB1, PPP1R36, PPP4R1, RC3H1, RDM1, SF3B5, SH2D3C, SLC28A2, SLC48A1, SPIN2A, STAMBP, STRIP2, TAF11, TANC2, TCEAL4, UQCRQ, URB1, USP47, VCX3B, YJU2, ZNF346, ZNF503, ZNF521

Column: 12906_2024_4523_MOESM3_ESM.pdf-123-APLF
Genes (85): ABI2, ACAD11, ACTR1B, ATP8B3, B4GALT5, C11orf21, CDC42SE1, CDH22, CELF3, CLEC14A, COL16A1, CREM, CST2, DDX3Y, DNAJC8, DYNC1LI2, ENTREP1, ETV3, FAM53A, FBXL14, FBXO9, FIGLA, GABPB2, GLT8D1, GPHRB, GPKOW, GPR108, HAO2, HERC4, HSPA12A, IL5RA, INO80B, KCNS1, KIR2DS4, MACROD2, MMP24, MUC15, MYL5, MYT1L, NAE1, NDUFAF7, NUP50, P2RY6, P3H4, PPP6R1, PRAG1, RAB37, RASSF8, RIC8A, RNF121, SAMD14, SARAF, SCNN1D, SCPEP1, SDF2, SEC24C, SELENOI, SEPTIN6, SERPINA10, SGCZ, SGF29, SKAP1, SLC4A3, SLC7A2, SLC7A9, SPCS3, STAG1, TAF1B, TEAD3, TJP3, TLE4, TMED2, TMPRSS13, TRIM2, TSEN15, TTC17, UBXN6, USP34, VPS13D, VWA8, WDR70, ZFYVE21, ZNF160, ZNF608, ZNF776

Column: 12906_2024_4523_MOESM3_ESM.pdf-124-ISG20L2
Genes (73): ACKR5, ANGPTL1, ARAP2, ARHGAP39, ATXN7L3, BCL2L13, BORCS6, CADM4, CATSPERG, CDH8, CHST15, CISD1, CMTM8, CNOT4, CPXM2, CRYGS, CSRNP1, CWF19L2, DGKQ, DLK2, ECHS1, EPS15L1, ERICH6, GRIP2, HMGXB3, IKZF2, INTS4, KCNK4, KDELR1, KMO, KRTCAP3, LRMDA, MAF1, MED29, METTL5, MITD1, MRPL24, NANS, NDUFB10, NR4A2, PALM3, PDE9A, PHF11, POLR2J, QTRT1, RAB14, RABGGTA, RBM42, RHOF, RPL22L1, SAMD1, SCD5, SCG3, SCGN, SH3RF3, SLC39A13, STRA8, TAF3, TAS2R14, TMEM237, TMEM87B, TMOD4, TRIM35, UBA6, UBFD1, UBL4A, VCX2, VCX3A, WDR33, WDR90, YIF1A, YIPF2, ZNF821

Column: 12906_2024_4523_MOESM3_ESM.pdf-125-ARHGEF28
Genes (84): AFG2A, ALDH5A1, ARAP1, ATP6V1D, CACNG2, CETN1, CFD, CISD3, CLTA, CMTM6, CNEP1R1, COG4, CPNE8, CWF19L1, DCLK3, DLG4, DMAC2, ECT2L, EEF1AKMT2, EME2, ENY2, EPS8L3, FAM114A2, FRMD4A, GALNT7, GINM1, GINS3, GINS4, GPR39, GRPEL1, H2BC4, HAUS3, HCLS1, HEXIM2, HOXD8, HTATSF1, IZUMO1, JCHAIN, KPNA7, LGALS12, LPCAT3, LRRC49, MRPS12, MTRFR, NAGPA, NDFIP2, NKIRAS1, PCDH18, PCGF1, PLXNA3, POTEI, RALGPS2, SACK1E, SCLT1, SDF2L1, SERPINB12, SH2D4B, SHROOM1, SIPA1L2, SLC15A2, SLC25A32, SLC25A35, SLC38A10, SLC5A3, SLF2, SPCS1, STON1, STX2, TBC1D7, THSD7A, TMED7, TMX2, TTLL9, USP29, USP35, WDR89, WSB1, XPO4, ZC3H4, ZFP82, ZNF101, ZNF385A, ZNF512B, ZNF576

Column: 12906_2024_4523_MOESM3_ESM.pdf-126-MTBP
Genes (79): A1BG, ABI3BP, ACAA1, ACTR8, ADPGK, ANXA9, AP3B2, ARFIP2, ARHGAP22, ARMC1, ATL2, ATP6V0D1, C11orf98, C1QTNF6, C2CD5, CAMLG, CCDC134, CCDC14, CCDC57, CERS5, CLEC4G, CNOT6, DYNLT3, EEIG1, ELMOD1, EMC6, EVA1A, FBLL1, FGD6, FTMT, HABP4, ITGA10, KANSL2, KNDC1, KRTAP10-3, LAPTM5, LRRC27, MAP1S, MRPS16, MYO16, MYO3B, NCAPG2, NDC1, NUDT12, OVOL2, PALS2, PAQR6, PIP5K1B, PLEKHA1, RADIL, RPL7L1, RSRP1, SEC61A2, SLC10A5, SPP2, STRIT1, SUSD1, TAF4B, TAF9B, TARS2, THOP1, TMIGD2, TMPRSS12, TNS2, TOX4, TRIM17, TTC27, TUBGCP5, TXNDC17, TYW2, UBXN11, ULBP1, UTP25, WTIP, XPNPEP2, ZDHHC20, ZNF106, ZNF233, ZNF622

Column: 12906_2024_4523_MOESM3_ESM.pdf-127-SEH1L
Genes (72): AARSD1, ABCA8, ACRV1, AP3M1, ARB2A, ATP5F1E, BKGD, BUD31, C11orf24, C18orf21, C21orf91, CARHSP1, CENPV, CEP120, CHIA, CPAMD8, CRYZ, DDX28, EHD3, ELOVL1, ELOVL7, ELP2, EMC4, FBXW12, FGD3, GPR17, GPRC5C, GPX6, HEATR5B, HEBP1, IFT80, IGSF9, IL26, KCNIP4, KRTAP4-8, L3MBTL2, MARS2, MTR, NDST1, NFATC2IP, NKX2-2, NTM, OSR2, P2RY4, PDCD2, PHKA1, POLR2D, PRDM13, PSME4, PTCHD3, RWDD4, SAP30L, SLC2A14, SLC39A5, SPCS2, SREK1, STYX, SYAP1, SYCP2, SYPL1, TAPT1, TBCC, TMEM132E, TMEM80, TOB2, TRIM36, TYW5, WSB2, ZNF420, ZNF579, ZNF718, ZSCAN21

Column: 12906_2024_4523_MOESM3_ESM.pdf-128-RTKN2
Genes (54): ACOT9, ANAPC15, ATOH8, ATP5PF, BROX, COL24A1, COQ10B, DBR1, DERL3, DNAJC17, DYNLL2, GIT2, GMPR, GNL1, GOLGA7, GREP1, HSBP1, ICA1L, IGFBPL1, INO80C, INSIG1, IP6K1, ITM2A, KERA, KIAA2013, KNOP1, LMO3, MAP9, MARVELD3, MDFIC, MEIKIN, MRPL48, NPTXR, OAZ3, PDZRN3, PPP1R26, RAB44, RBM45, RPS19BP1, SCCPDH, SLC27A6, SRRM5, SRSF12, STMN4, SUSD6, SYNGR3, TAF5, TMSB15B, TOGARAM2, UBA3, WDR25, ZBTB1, ZNF44, ZNF516

Column: 12906_2024_4523_MOESM3_ESM.pdf-130-ENSG00000271380
Genes (77): AGAP6, ALDH1L2, ARL6IP6, ASCL4, BEX1, BRD10, BTG4, C1QTNF9, CADM2, CASKIN2, CCDC71L, CCDC8, CEP126, CHCHD7, CLPTM1, CMTM1, CMYA5, COX7C, CYB561D2, DLX3, DTX3, EFCAB7, EHD4, FBRS, GDAP2, GPHRA, GUCY1B1, H2BC26, LAX1, LIPT1, LOC102724023, LYPLA1, MAN1A2, MBOAT2, ME3, MESP2, MFAP3, MMGT1, MOCS2, MRPL49, MUC20, NDUFB5, NDUFS5, NPIPB5, NUB1, OTP, PDCL, PIDD1, PLA2G4C, PLEKHO2, PRR18, PRRC2B, REEP2, RGPD8, RPAIN, S100PBP, SLC22A7, SLC25A36, SLC35B4, SUN1, SYT13, SZT2, TMCC3, TMEM130, TTC39A, TUBGCP3, VPS26B, WASHC4, WDR41, WDR83, ZBTB40, ZCCHC3, ZDHHC11B, ZDHHC5, ZMYM1, ZNF32, ZNRF2

Column: 12906_2024_4523_MOESM3_ESM.pdf-131-VKORC1L1
Genes (73): ADGRB2, ALKAL2, ARL17A, CA13, COA4, COX18, CRIPT, CRYBB1, CTDSP2, DENND4A, DYRK4, ESCO1, FBXO38, FDX1, G2E3, GBA3, GFUS, GLTP, GPLD1, GSC, HACD2, HELB, HS6ST3, ISY1, IYD, JPH1, LAYN, LILRA4, MICALL2, MMRN1, MRPL54, MRPL55, MRS2, NADK, NKIRAS2, NOX3, OR4D2, PALMD, PARP12, PMPCB, POLE3, POLR2J2, PPIC, PPRC1, PRDM9, PRPF39, PUSL1, RABEP2, RABGAP1, RNASE7, RNF34, SAPCD1, SDE2, SF3B4, SLC25A15, SLC44A2, SORBS2, SPOUT1, SRSF8, SSBP2, STAC2, SYF2, TBC1D30, TCEAL2, TEX2, TGFBRAP1, TM2D3, TM9SF3, UBL7, UQCRH, USP42, VBP1, ZSWIM6

Column: 12906_2024_4523_MOESM3_ESM.pdf-132-MIR4454
Genes (75): ACP2, ADGRE2, ARL4D, ATXN3L, AXDND1, C12orf43, C6orf15, CCS, CD200R1, CDIN1, CGRRF1, CLVS1, CNTNAP4, CYP2F1, DCAF11, DOK4, DRAM1, DUSP16, EEPD1, EIF3CL, FAM227B, FLYWCH1, GTPBP3, HGH1, IL17RE, IL27RA, KIR2DS2, LSM10, LYSMD3, MARCHF5, MIDEAS, MINDY2, MRM1, MRPL10, MRPL36, MVB12B, NPC2, NT5DC1, NUDT2, NUFIP1, OTUD1, PAMR1, PARD3B, PLPPR5, PRB1, RAB5B, RBM34, RTL8C, SAMD12, SAR1B, SCNM1, SELENOM, SHISA3, SIGLEC12, SINHCAF, SLC10A7, SLC35D1, SMOC1, SNED1, SNTG1, SORCS3, TADA1, TBCB, TMA7, TPPP3, TSEN2, TSNAX, TSPAN6, WNK4, YJU2B, ZG16, ZKSCAN5, ZNF197, ZNF665, ZNF740

Column: 12906_2024_4523_MOESM3_ESM.pdf-133-TM4SF4
Genes (73): ACAD8, ACOT8, ARHGEF17, ASB10, C2orf92, C8orf44-SGK3, CC2D2B, CCDC85C, CCDC9, CDC42EP2, CDC42EP5, CDCA4, CLK4, CNOT6L, CRELD1, DHRS7B, DNAJC11, EMC2, EPB41L4A, FARS2, FHIP2A, FKBP14, GNPDA2, HPCA, HTR7, INPP5A, KCNC3, LILRB3, LRFN4, LRRC42, MSL3B, MTCH1, MTRF1, NBEAL1, NEUROG2, NRDE2, NSUN6, NT5C, OPALIN, PHF24, PISD, PSTPIP2, RABGGTB, RGS11, RNF125, RNF138, RSRC1, SFT2D1, SFXN3, SIDT1, SLC25A30, SLC35A3, SLC52A1, SNX29, SOWAHC, SPRING1, SSH1, ST3GAL5, TBC1D23, TCEANC, TIGD1, TLCD5, TMEM150A, TMEM25, TMEM87A, TTYH2, TYSND1, VMA12, ZDHHC6, ZMYND15, ZNF319, ZNF789, ZNRF1

Column: 12906_2024_4523_MOESM3_ESM.pdf-134-PACRG
Genes (80): ABCF3, ACOX3, AGAP5, AKAP11, ALDH16A1, ANKIB1, ARHGAP19, BAHCC1, BMF, BRK1, BSN, BSPRY, CARD19, CCDC66, CENPN, CHML, CYTH1, DDA1, DEFB106A, DEFB106B, EPS8L2, ERN2, FAM133B, FBRSL1, FXYD1, GAL3ST2, GEMIN6, GEMIN7, GEMIN8, GORAB, GRAMD2B, HAUS5, HMX2, IFNA17, KIF9, KLC4, KLHL17, KRABD3, KRI1, LSM5, MAMDC2, MAN1A1, MAN2B2, MATN2, MLXIP, MOB4, NAPA, NDOR1, NUTF2, NXPH4, OSTF1, PCDHB3, PCGF3, PCYOX1L, PDE12, PIGB, PLEKHA5, PLLP, PPP4R2, QTMAN, RABAC1, RGPD3, RNF39, RRN3, RTCA, SERAC1, SH3GL3, SLC9D1, SPDYA, SPOCK3, TMEM176B, TRIML2, TRMT6, UTP11, UTP6, XPO6, ZBTB35, ZNF189, ZNF573, ZSCAN9

Column: 12906_2024_4523_MOESM3_ESM.pdf-135-CEP57L1
Genes (81): ACADSB, ACOT7, ANKRD13D, ANO2, ARL14, ARV1, ASIC5, BEND3, BEX3, BFAR, BNIPL, BTN2A1, C1orf53, CCDC102A, CCDC15, CCDC172, CDH26, CDS2, CELF6, CHCHD6, CHST2, CIAO1, CLTB, CRPPA, DDX19B, DEDD, ELOVL3, ENPP6, FETUB, FMO2, GARIN2, GMNC, GPAT4, GPHA2, GPRC5B, H2BC17, HACL2, HCAR3, HMGN3, HSD17B14, KCTD9, KIR2DS3, KLHL26, LRP11, MAMSTR, MAP4K5, MCOLN3, MLYCD, MPPE1, MRPL32, MTFR1L, NSL1, OPN4, PADI1, PDE4C, PLEK2, PODXL2, PTGES3L-AARSD1, PTGFRN, PWWP2A, PXMP4, RETSAT, RGPD6, SEC22A, SIT1, SLC35G2, SLC36A1, SLC38A5, SLC7A13, STXBP5L, SULT1C2, TIMM13, TMEM256, USP43, ZNF333, ZNF37A, ZNF446, ZNF507, ZNF578, ZNF584, ZNF804B

Column: 12906_2024_4523_MOESM3_ESM.pdf-136-SH3BGRL
Genes (74): AADACL2, ACAT2, AGAP9, ALDH3B1, ANKRD40, ARHGAP12, ARHGEF25, ARL5B, BBOX1, CCDC138, CCDC90B, CGB8, CHSY3, CLDN20, CNPY2, COCH, CSAD, CSDC2, CWC15, EEF1AKMT1, FLRT2, FNDC10, GALM, H3C13, HERC6, HS3ST4, HTR3D, IGSF6, KANK3, KCNN1, KLHDC7B, KLRF1, LRCH1, LRRN4, MAGIX, MCOLN2, MEGF11, MIEF1, MON2, MRPL14, MTSS2, MYO19, NPSA, NRGN, NUDT15, OSBPL9, PATE2, PATE3, PATE4, PDCD7, PKHD1L1, PPP1R21, RAB28, RASSF9, RC3H2, SEC14L5, SHF, SLC36A4, SLU7, SNX31, SYCE1L, TAFA2, THAP1, TMEM242, TRIM69, TTC13, UPF2, USP49, VWA3A, XKRX, ZBTB8A, ZIM3, ZNF468, ZNF552

Column: 12906_2024_4523_MOESM3_ESM.pdf-137-MIR1825
Genes (68): ADAM30, AIFM3, AKR1D1, AKR7A3, C1orf115, CARNS1, CHERP, CIDEC, CYTH4, DLGAP1, DOCK3, DUSP12, EIF2AK1, EIF2D, FAM3A, GABRA5, GAS2L3, GHDC, GLT8D2, INO80E, KIAA1143, KRT222, L3MBTL4, LIN54, LIN7A, LMBR1, LNP1, LSS, MESD, MMP23B, MORN1, MTCL1, N4BP3, NACAD, NDUFS6, NT5C1A, NUP210L, OTUB2, PBDC1, PDE8A, PLGLB2, PTDSS2, R3HDM2, RAB13, RAB9B, RANBP6, RARS2, RGP1, RHOQ, RUNDC1, SERP1, SHFL, SLC35F6, SLC43A3, SRSF11, TENM4, TK2, TMEM168, TMEM238, TMEM38B, TTC6, TTC9B, UBE2G2, UBE2W, UNK, USP17L18, WDR83OS, ZNF691

Column: 12906_2024_4523_MOESM3_ESM.pdf-138-KRT38
Genes (61): ADAP2, AFTPH, DCTN6, DEUP1, EMC8, FAM193B, FMO5, GPR107, GPR132, HMGN4, HS1BP3, IQCH, IRAG2, KCNJ4, KIF1C, KLHL25, KREMEN2, LRRC20, MIEF2, MRPS24, MTERF1, NECAP1, NIPAL1, NLN, NOMO2, NPEPL1, PCDHGB3, PGGHG, PLEKHG5, PLEKHM2, PLPP6, PPM1M, PRTG, PTPRCAP, QPRT, RAB11FIP5, RFX8, RNF183, SAMD4A, SARS2, SCML2, SH3BGRL2, SLC25A17, SPACDR, STYXL1, TCHHL1, TM6SF1, TMEM229B, TMPRSS7, TRANK1, TRIL, TRIM7, USP26, VMA21, VPS29, XXYLT1, ZNF347, ZNF600, ZNF611, ZNF766, ZNF816

Column: 12906_2024_4523_MOESM3_ESM.pdf-141-ZCCHC2
Genes (65): ACSF2, ALKBH7, ANO3, ATP6V1G3, BTN3A3, C19orf47, C1orf174, CDC42EP4, CLUL1, DEFB132, DGKB, DUSP7, ERP44, FABP9, GARRE1, GLIPR2, GLYATL2, GPR171, GTF3A, H4C7, IFNL1, INSC, KANK4, LAMTOR4, LEKR1, LENEP, LMAN2, LRRC2, MB21D2, MRPL46, NAA35, PLEKHD1, PPP1R35, PPWD1, PRMT8, PRPF40B, PRPS2, PYDC1, RAB40C, RAD54L2, SAC3D1, SAMSN1, SLC37A1, SLFN14, SPATA20, STARD9, SV2B, TMED4, TMEM65, TMSB4Y, TRAPPC14, TRIM65, UBLCP1, UBTD1, VSIG8, ZBTB21, ZBTB45, ZCCHC17, ZDHHC3, ZNF14, ZNF184, ZNF266, ZNF316, ZNF618, ZNF69

Column: 12906_2024_4523_MOESM3_ESM.pdf-142-LMBR1L
Genes (62): A3GALT2, ANKRD40CL, ARHGAP25, ARHGAP4, BORA, C1QTNF3, C1orf226, C5orf24, CC2D1B, CNN3, CST9L, CYTL1, DNAAF10, DNASE1L2, EARS2, GALNT16, GALNT8, GALNTL5, GCAT, GIMAP4, GJC3, GMIP, GML, GOSR2, GPR50, IER2, ITPRIP, KCNG3, LGALS7B, MAK16, MATN1, MFSD6, MRPL1, MRPL57, MTERF3, NDUFA7, NT5C3A, OPN1LW, PCDHGA7, PCSK5, PLCL2, PLPP2, PRB3, PRDM4, PXMP2, PXYLP1, PYROXD2, RAB3A, RGPD5, RHOJ, RND1, RNF152, RSKR, SEPTIN8, SHOC1, SLC4A8, SLC50A1, SULT1B1, TMEM248, TSLIG2, UXS1, ZNF415

Column: 12906_2024_4523_MOESM3_ESM.pdf-143-MIR3944
Genes (74): AKAP7, ARHGAP20, ARL6IP1, ATP5MC1, C9orf43, CARMIL1, CCDC106, CCDC169, CCDC28B, CCNYL1, CFAP54, CHCHD1, COL6A5, COMMD3, CTDSPL2, DCXR, DEPDC4, DEPP1, DNAJC19, EEIG2, ELFN2, ERMAP, FAM216B, FAM9A, GALNT10, GTF2A1L, HES7, HMCES, HNRNPCL1, JDP2, KLRC3, KRT34, KRT40, LHX1, LRRC3, METTL17, METTL6, MISP3, MOB1B, MTMR6, NAA30, NEGR1, NHLH2, NLRP13, OR4L1, OR5F1, P4HTM, PCDHB7, POLE4, PPIL6, RNF112, SGIP1, SH3YL1, SLC22A25, SLC25A29, SLC25A38, SLC44A1, SLC75A1, STK32A, TBC1D19, TIGD2, TMX4, TNMD, TTLL11, UPF3B, WFDC8, XG, ZBP1, ZBTB32, ZC3H3, ZFP30, ZNF282, ZNF593, ZSCAN4

Column: 12906_2024_4523_MOESM3_ESM.pdf-144-KLHL34
Genes (83): ACAA2, ACCSL, ADGRE3, ARRDC2, ASB8, ATP4B, ATXN7L3B, BCAN, BPIFA2, C1orf185, C2orf78, CAPN13, CASP12, CCDC117, CCDC87, CPNE2, CXorf58, DEGS2, DNAH14, DQX1, FNTB, GXYLT2, GYPE, HOXD4, HSF4, JAML, KDELR3, KPRP, LRRC37B, MACIR, MIF4GD, MRPS10, MRPS33, MS4A10, NDEL1, NLRC3, NTMT1, NUDT13, OLFM3, OSTN, PCOLCE2, PDZD9, PHC1, PP2D1, PRELID2, PROSER2, RAB19, RFNG, RNF167, SCAND3, SEPHS2, SGSM2, SPATA4, SPRR2E, STX4, SUN3, SUPV3L1, TBC1D8, TEDDM1, TEX29, THAP2, TLL2, TMEM233, TMEM266, TMEM64, TNPO2, TOMM20L, TPRA1, TRIM51, TRIM75, TRPT1, UBE2D4, URAD, WDR31, YARS2, ZBED8L, ZNF200, ZNF229, ZNF395, ZNF407, ZNF589, ZNF777, ZSWIM2

Column: 12906_2024_4523_MOESM3_ESM.pdf-145-COQ10A
Genes (81): AAMDC, ABTB1, ALKBH2, ATG2A, ATP13A5, C6orf136, CLPS, CXXC1, CYB561, DEFB104A, DPH3, DRAP1, DUS1L, DZIP3, ECE2, ECM2, GDPD1, GLB1L, GRINA, GTF3C6, H2BC1, HOMER1, HOMER2, HSPB7, IFNA21, IGFL1, IGFL3, IGL, IL17REL, INPP5F, JMJD4, KIAA1191, KRT79, MEIS3, MICU3, MPP4, MRGPRF, MROH8, MRPL33, MSANTD3, NECAB3, PCIF1, PDRG1, PHOSPHO2, PHOX2A, PIGP, PLEKHO1, PLXNB3, PPP1R3B, PRR23E, RNF208, S100G, SAA2, SAMD13, SEC16B, SIDT2, SLC25A34, SMYD5, SNX25, SNX33, SORBS3, SPINDOC, SPRYD7, SSU72, STH, SUCO, TIMM23B, TIMM8A, TMC5, TMEM255B, TMUB2, TOMM7, TRIM52, TSPYL6, TSR3, UCN2, UPP2, ZBTB43, ZNF213, ZNF385B, ZNF398

Column: 12906_2024_4523_MOESM3_ESM.pdf-146-VPS26A
Genes (63): ABLIM3, ADRA2B, AK6, ATP1B3, C11orf52, CD300A, CHCHD4, CHMP6, COMMD6, CRISPLD1, EBPL, ECSIT, FAM156B, FBXO47, FBXW9, FHIP1A, FOXL2NB, GPATCH2L, GPBP1, KIF13B, KIR2DL5A, LNPK, MINDY4, MLNR, MRM2, MYH2, NAIF1, NDUFB6, NEK11, NUCB1, OR2J3, ORMDL2, PDLIM3, PDZD11, POLR3F, POM121, PPFIA3, PUS3, PVRIG, RBFA, REM1, SENP6, SLC14A2, SLC35G6, SLX9, STOML3, SULT1A4, TEDC1, TJAP1, TMEM50B, TMEM9, TRIM45, TTC31, TTC7B, UPK3B, USE1, VSIG10L, VSX1, WIPI1, XTBD1, YJEFN3, ZNF16, ZNF3

Column: 12906_2024_4523_MOESM3_ESM.pdf-147-SGTB
Genes (73): ABCA9, ABR, ADGRG2, ANGEL1, ASNSD1, B4GALNT4, BIVM, BSX, BTBD1, C22orf31, CEMP1, CHPF2, CIPC, CSGALNACT2, CYSRT1, DCAF4L1, DIP2A, EFCAB11, EIF4EBP3, ENPP5, FAM117A, FBXO34, GADL1, GPR151, GRIN3B, H2BC15, HACL1, HCCS, HSPA12B, IFNA5, KIF4B, KLHL24, LHFPL6, MRGPRX3, MRPL21, MRPL27, MRPL43, MTUS2, NETO2, NRIP3, NXT2, NYAP2, OR5AC2, OSTM1, PABPC5, PAN3, PCDHA6, PLPBP, POM121C, PPM1A, PRELP, RAB17, RXYLT1, SEC24A, SEPTIN10, SLC17A3, SNRNP48, SREK1IP1, SRGAP2B, STATH, TADA2A, TEDC2, TEPSIN, TRAFD1, TRIAP1, TRIM64C, UTP14C, VPS37B, ZC3H8, ZNF396, ZNF449, ZSCAN12, ZSWIM8

Column: 12906_2024_4523_MOESM3_ESM.pdf-148-DUSP11
Genes (74): ABHD2, ABRAXAS2, ADGRA2, ADM2, AP1G2, AP4S1, ATP5MC3, ATXN7L1, BPNT2, C6orf132, CA3, CASS4, CCDC122, CCDC73, COLEC12, CRYL1, CTSW, DPH2, DZIP1, EBP, ECHDC3, EFHC2, FAM110A, FAR2, FFAR3, FHDC1, FSIP2, GAPDHS, GLB1L2, GRIK5, HCAR2, HEBP2, HES3, KCNJ12, KLC3, LGSN, LHX2, LIN52, LNX2, MBOAT4, MROH1, MTMR9, NALF1, NRAP, OMD, OVCH2, P2RX5, PARP10, PDE2A, PHACTR2, PLA2G15, PLPPR3, PRPSAP2, RAB20, RASSF7, RTN2, RUBCN, SERINC3, SLC60A2, SLC66A3, SLFN12L, STX1B, SYPL2, TEX53, TIMMDC1, TMIGD1, UQCC5, VASN, ZFAND5, ZFP62, ZNF181, ZNF236, ZNF483, ZNF699

Column: 12906_2024_4523_MOESM3_ESM.pdf-149-TRAM2
Genes (82): AASDHPPT, ABHD17B, ABLIM2, ACTR3C, AMY2B, ARHGAP21, BCAP29, C10orf71, CCDC125, CDC37L1, CHST1, COQ3, CPA5, DIRAS1, DPH5, EIF1AY, ENOPH1, EVI5L, FAM107B, FAM110C, FBXO21, GCHFR, GRIN2C, IFFO1, IL17D, IQCC, ISCA2, KHNYN, LRRTM1, MCUR1, MEGF9, MID1IP1, MRPL50, NAPRT, NCKAP5, NR2C2AP, NT5M, OBI1, OSBPL7, OXGR1, PAQR5, PEAR1, PGLYRP1, PIH1D2, PILRA, PIP4K2C, PLBD2, PLEKHG2, PMM1, RAB43, RAET1E, RBIS, RCBTB1, RMND5A, RNF122, RRP36, RWDD1, S100A7A, SERF1A, SERPINA11, SEZ6, SHROOM4, SLC9A6, SPRR2B, SRGAP2C, TAF1A, TIMM10, TMEM128, TMEM9B, TRIM39-RPP21, TRMT44, TTC1, TTI2, TULP4, WDFY2, WDR76, ZMAT2, ZNF121, ZNF362, ZNF79, ZSCAN25, ZSCAN26

Column: 12906_2024_4523_MOESM3_ESM.pdf-150-MIR519A2
Genes (68): ANGPTL7, ANKRD30BL, ARL1, ASIC2, CD300LG, CENPS-CORT, CENPX, CGNL1, CRELD2, DOLK, DRC11, DRC5, FAM120AOS, FAM186B, GAGE13, GRIK4, HOMEZ, IFNL2, KCND1, KICS2, LRIF1, MAP4K2, MARCHF11, MAST3, MOB2, MON1B, MRPL42, NARF, NPY2R, OBP2B, ODF2L, OSGEPL1, PITPNC1, PPP2R2D, PRDM11, PSD2, PTPDC1, R3HCC1, RDH8, RFX7, RHOV, RIDA, RILPL2, RNF38, RPE, RUFY4, SEPHS1, SFR1, SH3RF1, SLC22A8, SLC25A33, SLC68A1, SPACA5, SPACA5B, SPTBN5, TBC1D10B, TBCEL, TLCD1, TRAPPC11, TSPAN16, UBE2G1, VPS36, WDR91, ZBTB18, ZBTB47, ZNF280C, ZNF358, ZNG1E

Column: 12906_2024_4523_MOESM3_ESM.pdf-153-NKTR
Genes (75): AADACL3, ADAM21, ADAT1, AKR7A2, ANKRD10, ASPDH, ASZ1, BATF3, BTN3A1, C2CD2, C9, CACNG4, CACNG6, CD300C, CDRT15, CHRM4, CMTM4, COA6, COL6A6, DENND6A, EML5, FBXO44, FBXW4, FKBP11, FTSJ1, GALNT13, GCSAML, GGA2, GTF2A2, GTF2IRD2B, GTPBP8, H2BC6, H2BC9, HAGHL, HIRIP3, ISOC1, LRRC74A, MDP1, MISP, MXD4, MYO7B, NAPB, NAPEPLD, OCM2, PABIR2, PCDH9, PCED1A, PCMTD2, PKD1L3, PLEKHH2, PPP1R27, RASA3, RAX2, REX1BD, RIMS3, RNF10, SAP25, SDHAF4, SEC14L6, SH2B2, SPATA32, SPIC, TBC1D16, TEX22, THTPA, TMEM150B, TPD52L3, TVP23A, UBTFL1, VPS28, YAF2, ZDHHC17, ZNF17, ZNF205, ZNF84

Column: 12906_2024_4523_MOESM3_ESM.pdf-154-LRRC57
Genes (79): ANKRD9, APOLD1, ARL4A, BOLA2, BRME1, C1orf105, CACFD1, CCDC116, CCDC157, COL28A1, CPNE5, DBX2, DCUN1D2, DENND4B, DET1, DLEU7, DNAJC4, ENKD1, ERVMER34-1, EVI2B, FAM20B, FBXL18, FBXL19, FBXO25, FIBCD1, FLYWCH2, GGT7, GPCPD1, GPR183, IL20RB, KCNH7, KLHL29, LSMEM2, MC3R, MOB3C, MPZL2, N4BP1, NIF3L1, NR1D2, OLIG3, OR2T1, OR5V1, PABIR1, PHF21B, PIGC, PITPNA, PRELID1, PRKRIP1, PRLH, PRR3, PRR5-ARHGAP8, RAB39A, RBM18, RELL1, RRAGD, SCEL, SGCG, SHLD2, SIGLEC10, SPDL1, TBC1D17, TMEM132A, TMEM184A, TMT1A, TOP1MT, TSACC, TSPAN17, UBQLN3, VPS25, WWC2, YIPF6, ZBTB39, ZCWPW1, ZNF280A, ZNF391, ZNF506, ZNF706, ZNHIT3, ZSWIM7

Column: 12906_2024_4523_MOESM3_ESM.pdf-155-KCNJ9
Genes (70): ABHD14A-ACY1, ANO4, ARL16, ASB13, ATP6V1E2, BNIP2, C1orf198, C6orf89, CCDC17, CCDC186, CENPI, CLGN, COG6, COMMD10, DENND10, DHRS7, DTWD2, DUSP18, DYRK3, FAIM, FAM120B, FBXL13, FIZ1, GANC, GATC, GPR12, GPR157, GPR61, HEPHL1, HERC1, HINT3, KBTBD7, KRT33A, KRTAP4-7, KRTAP5-6, LRRC37A3, MANSC1, MBLAC1, MGST3, MRPL53, MUCL3, NAA60, NAT9, NKAPD1, OR10G6, OR14J1, OR2B8, PHTF1, PLAC9, PROSER1, RASL11A, SAMD8, SCRN3, SDR39U1, SHISA4, SLC24A2, SNF8, TIMM8B, TMEM225B, TMEM38A, TMEM69, UBXN8, VPS8, ZC3HAV1L, ZCCHC7, ZKSCAN7, ZNF138, ZNF490, ZNF564, ZSCAN23

Column: 12906_2024_4523_MOESM3_ESM.pdf-156-TEX28P2
Genes (73): ALDH3B2, ANKFY1, AQP10, ARL14EPL, ATP5MGL, ATP6V1F, BET1L, C3orf18, C8orf82, CA14, CADPS2, CARF, CCDC163, CCDC174, CCDC185, CENPK, CHID1, CLIP4, CLYBL, CPZ, DNAJA4, DPPA3, DPYSL4, FOXO3B, GATD1, GK5, GOLGA8A, GPR119, GPR88, HDGFL3, HOATZ, INIP, ISLR2, KLHDC7A, KLHL23, KLRG1, LOC128031836, LOC128125817, LOXHD1, LSM6, MYO15B, NT5C3B, OR2J1, OR3A3, P3R3URF, PCDHGB5, PGS1, PIK3R6, POM121L2, RAB40A, REP15, RIC8B, RNF224, SELENOT, SEMG2, SLC41A3, SLC61A1, SPINK8, TGDS, TMEM117, TMEM134, TMEM167A, TMT1B, TRMT61A, TSPOAP1, UBE2H, WSCD1, ZBTB41, ZFHX2, ZNF19, ZNF382, ZNF443, ZNF791

Column: 12906_2024_4523_MOESM3_ESM.pdf-157-TBC1D3H
Genes (74): A2ML1, ADGB, APOBEC3A_B, ASB1, ASB15, BEND6, C10orf88, C13orf42, C19orf25, C6orf163, CAPS, CCDC183, CDKL4, CDPF1, CHCHD5, CMBL, CNTNAP3B, DHRS1, DHRS13, DHX34, DUSP15, EFCAB5, FAM156A, FOXI3, GNE, GTF2H2C_2, HTN1, HTR3E, HTRA4, JRKL, LCE2B, LRRIQ3, LTAP1, MAD2L1BP, METTL25B, MRPL51, MTCL3, MTIF3, MZT1, NAT8, NMRAL1, OR1L8, OSBPL1A, P2RY11, PAQR7, PGAM4, PI4K2B, POFUT2, POLR3E, PYCR3, RNF113B, RTL10, SERGEF, SETDB2, SHLD3, SLF1, SNX11, TIFAB, TMEM272, TRIM54, TYW3, UNC80, UQCR10, VAMP5, WIPF3, YIPF1, ZFAND2A, ZFYVE27, ZNF219, ZNF385C, ZNF568, ZNF626, ZNF853, ZYG11A

Column: 12906_2024_4523_MOESM3_ESM.pdf-158-THUMPD3
Genes (83): ACP7, AFG2B, ALG5, ANKRD23, ARMCX6, BMERB1, BRSK2, CD302, CHAC2, COQ7, CTDNEP1, DDI2, DENND3, FAM180A, FCHO2, FCRL6, FNDC3A, GCC1, GDPD3, GPRIN2, GRTP1, INSM2, INSYN2A, IQCK, ISY1-RAB43, KAT14, LINS1, LIPT2, MEA1, MED31, MEDAG, MFSD11, MKRN2, NAXD, PEDS1-UBE2V1, PLD4, POGLUT2, PRR5L, R3HDM4, RABEPK, RAMAC, RFX3, RPL41, RWDD2B, SANBR, SERPINB8, SKOR2, SLC10A3, SLITRK5, SNX22, SPDYE16, SPDYE2, SS18L2, STARD5, TBPL2, TEKT2, THSD1, TM2D2, TM7SF2, TMEM52B, TRAPPC13, UBL5, USP17L1, USP17L12, USP17L22, USP17L24, USP17L25, USP17L26, USP17L27, USP17L28, USP17L29, USP17L3, USP17L30, USP17L4, USP17L5, USP17L7, USP17L8, YBEY, ZBED4, ZFAND2B, ZMYM5, ZNF12, ZNF629

Column: 12906_2024_4523_MOESM3_ESM.pdf-159-USP17L17
Genes (65): ABCA13, APBB1IP, APOOL, ARMH3, ASPHD1, ATAD2B, ATP5MJ, ATXN7L2, BTN2A2, CASTOR1, CCDC182, CCDC85A, CDADC1, CFAP100, CORO7, CRYZL1, CSHL1, DEFB4B, DHRS12, DTD1, ELSPBP1, ESYT3, EVI2A, FBXW10B, FPGT-TNNI3K, GPALPP1, GPIHBP1, HIGD1B, IGFL4, KLHL1, LCE1C, LETM2, LRTM3, MCTS2, MNMIP1, MRPL3, MSRB1, MYOZ1, MYPOP, NANOS1, NXPH2, OR2K2, PGP, PNRC1, PRXL2B, PSG4, SERP2, SLC16A14, SLC22A6, SMCP, SNAI3, SPOPL, SV2C, UGT2A1, UGT2A2, USP17L10, USP17L11, USP17L13, USP17L15, USP17L19, USP17L20, USP17L21, ZNF654, ZPBP, ZSCAN29

Column: 12906_2024_4523_MOESM3_ESM.pdf-160-ZNF20
Genes (65): AIDA, ANKRD54, APOBEC3D, ASB14, ATP23, ATP6V0E1, ATP6V0E2, C1QTNF9B, CBL, CCDC70, CFAP206, CHCT1, CHRNA10, CR1L, DERA, DYDC1, FAM161B, FAM163B, FAM32A, FAM89B, FAT3, FCAMR, FCF1, FMO1, FN3KRP, GAL3ST3, HMGB4, LMNTD1, LOC102724159, LRRC10, LRRC63, MCRIP1, MED12L, MSRB2, NDUFB7, NLRP10, NPIPA7, NUP62CL, OR2A4, PALD1, PCDHA1, PCDHGA11, PCDHGA6, PCSK4, PLA2G4B, PLK5, PSG11, RNF32, SPMAP2L, SSC4D, SWI5, SYCP2L, TAC4, TAS2R5, TEX26, UGGT2, WBP1, ZBTB9, ZFP69, ZNF117, ZNF182, ZNF337, ZNF554, ZPBP2, ZYG11B

Column: 12906_2024_4523_MOESM3_ESM.pdf-161-LCMT1
Genes (63): ABHD13, ADPRHL1, ANGEL2, ANKMY2, ASB6, C14orf119, CBY2, CCDC24, CEBPG, CLEC17A, CLEC2B, CLHC1, EPOP, ETNPPL, FAM124A, FKBP2, GGACT, GPR18, HDIP1, IFI27L1, IGFL2, IGFN1, JMJD7, KBTBD6, KCTD4, METTL21C, MPEG1, NAA16, NOL12, NUDT16, NUDT3, PAQR9, PCDHGA4, PDE1A, PGM5, PLGRKT, PPP1R17, PRR20A, PRR20B, PRR20C, PRR20D, PRR20E, QNG1, QTRT2, RELL2, RIBC2, RNF19B, SERPINE3, SHISA2, SIAH3, SLAIN1, SLC13A1, SLC44A5, SMIM2, SPATA13, TEX30, TIGD5, TMEM169, TRNAU1AP, TTC9C, ZNF124, ZNF177, ZNF747

Column: 12906_2024_4523_MOESM4_ESM.pdf-0-MMP2
Genes (26): ACACA, ADRA1A, CCNA2, CHRM1, CHRM3, CYP1A1, E2F2, EGFR, EIF6, ERBB2, GSR, GSTP1, HTR3A, IGFBP3, IL10, LDLR, MT-ND6, NCF1, NKX3-1, ODC1, PGR, PON1, RASA1, RUNX2, SLC6A2, XDH

Column: 12906_2024_4523_MOESM4_ESM.pdf-0-CRP
Genes (26): ABCC1, ADH1C, AKR1C1, APOD, CASP9, CAT, CYP2C9, ESR1, FN1, GSTM2, HAS2, HSD3B2, IKBKB, IL1A, MAPK1, MAPK8, NR1I3, PDE3A, PLAT, PTGS2, RUNX1T1, SPP1, SREBF1, STAT1, TDRD7, TNF

Column: 12906_2024_4523_MOESM4_ESM.pdf-0-ADIPOQ
Genes (26): AHR, BCL2, CCNB1, CDC37, CDKN1A, CHEK2, CHRM4, CXCL10, CXCL2, DIO1, F7, GSK3B, MAPK10, MMP1, MMP3, MYC, NCOA1, NFE2L2, NFKBIA, NOS2, OLR1, PDE10A, PPARD, PRKCB, SOAT2, VEGFA

Column: 12906_2024_4523_MOESM4_ESM.pdf-0-AKR1C3
Genes (26): ADRA2A, ADRB1, AR, CCND1, CD14, CD40LG, CES1, CTNNB1, CYP3A4, DCAF5, EGF, F3, FOSL1, GSTM1, HMGCR, HMOX1, IL4, NOX5, NR1I2, NR3C2, PCOLCE, POR, PPP3CA, PYGM, RB1, TEP1

Column: 12906_2024_4523_MOESM4_ESM.pdf-0-IGF2
Genes (26): ABAT, ACP3, ADRA1B, AKT1, ATP5F1B, BAX, BIRC5, CCL2, CYP2B6, GOT1, HIF1A, HSD3B1, HSF1, IL2, KDR, MMP9, NPEPPS, PPARA, PRKCA, PSMD3, PTGS1, RAF1, RELA, SCN5A, TOP1, VCAM1

Column: 12906_2024_4523_MOESM4_ESM.pdf-0-CASP3
Genes (26): ADRA2B, ADRA2C, ADRB2, AHSA1, CACNA1S, CASP7, CHUK, CTSD, CXCL8, CYP1A2, ELK1, ERBB3, FASLG, FOSL2, HK2, IFNG, IL6, LTA4H, MAP2, MCL1, MTTP, NOS3, OPRD1, SLC2A4, SLC6A3, SLPI

Column: 12906_2024_4523_MOESM4_ESM.pdf-0-RXRB
Genes (26): APOB, BCL2L1, CASP8, CAV1, CLDN4, CTRB1, CXCL11, CYP1B1, DUOX2, E2F1, ESR2, FASN, GJA1, ICAM1, IL1B, KCNH2, LBP, MMP10, NCOA2, PKIA, PLAU, PPARG, RASSF1, SLC6A4, TOP2A, TP53

Column: 12906_2024_4523_MOESM4_ESM.pdf-0-CHEK1
Genes (20): ACHE, CACNA2D1, CYCS, EGLN1, HSPB1, INSR, IRF1, MAPK14, MAPK3, MPO, NFATC1, OPRM1, PRKCD, PTGER3, RXRA, SELE, SERPINE1, SOAT1, STAT3, THBD
